Gene lists read by software from the paper's tables and supplementary files (Rummagene). Names were converted to human gene symbols, whatever the organism studied; row order is not kept.

Genes (615): ABCB11 ABCD4 ABHD17A ABL1 ABLIM2 ABR ACKR5 ACR ACVR1C ADAMTS5 ADAMTSL3 ADGB ADGRG2 ADGRG4 ADH5 AGAP3 AGL AHCY AIF1L AK4 AKAP13 AKAP6 ALDH2 ALG9 AMN ANXA6 AOX1 AP2A2 APBB1 APOBEC4 APOC3 APOH APP ARFIP1 ARHGAP20 ARHGAP42 ARHGEF37 ARPC2 ARRB1 ASB9 ASXL2 ATP8A2 ATXN10 BAZ2B BCAT1 BCR BICRA BLNK BMP7 BMPER BRAT1 BRD1 BRD2 BROX BTG2 BTK C15orf40 C2CD4C C4orf36 C5orf22 CA14 CACHD1 CACNA1C CALY CAMTA1 CANX CASP10 CAST CASZ1 CATSPERB CATSPERD CBARP CCDC183 CCDC71 CCDC92 CCDC93 CCM2L CCT4 CD53 CDCP2 CDH26 CDH3 CDK8 CDKAL1 CDON CELF1 CELF2 CELF5 CEND1 CES1 CGNL1 CHLSN CHN1 CHRDL1 CHRNB4 CHST11 CIRBP CLDN12 CLDN14 CLDN2 CLEC19A CLIP1 COL4A1 COL4A2 COX15 COXFA4L2 CPEB1 CPED1 CPOX CREB3L3 CSNK2A1 CTBP1 CTNNA2 CTNNB1 CUL4A CUTA CUX2 CYB5B CYP11A1 CYP2W1 CYP3A43 CYP4F11 CZIB DACT2 DAPK3 DARS2 DAXX DCAF15 DCAKD DCBLD1 DDR1 DDX10 DDX18 DENND4C DHX57 DIP2C DISC1 DLGAP1 DMAC2L DNAJB13 DNAJC9 DNM3 DNPEP DPP6 DSC2 DSC3 DSCAM DSPP DYNLL2 EBF3 EDA EDARADD EDNRA EFHB EGLN3 EHMT2 EIF2B3 ELF2 ELOVL5 ENPEP ENPP2 EPHB1 EPHB2 EPHB6 EPN1 ERC2 EXTL3 FAM177A1 FAM234A FANCF FAT1 FBN1 FBN2 FBXL3 FBXO10 FBXW2 FCHSD2 FER1L6 FGFRL1 FHIP1A FHOD3 FKBP5 FLI1 FLRT2 FMNL1 FNDC3A FOXK2 FOXN3 FOXP1 FYB1 GAL3ST2 GARIN5B GDF5 GLB1L2 GLRX2 GNA12 GNAI3 GNGT2 GOLGA1 GOT1 GPC1 GPM6B GPR139 GPR176 GPR39 GPT2 GRB10 GREB1 GRIK4 GRIN1 GRK2 GRK4 GSE1 GTF2B GTPBP4 GZMK HAND2 HCN1 HCN4 HDAC10 HDAC4 HDAC9 HEATR5A HECTD4 HERC5 HES3 HHIPL1 HIPK2 HLCS HM13 HMBOX1 HMBS HMGB3 HMGXB3 HOXB3 HOXC4 HP1BP3 HSD17B14 HSPBAP1 ICA1 IFI44 IGF2BP1 IGF2BP3 IGFBP5 IL17B INTS15 IRAG1 IRGC ISOC2 ITGAM ITGB5 ITIH2 ITPR1 ITSN2 JAKMIP1 JAZF1 JMJD4 KBTBD3 KBTBD4 KCNF1 KCNH1 KCNIP4 KCNJ15 KCNK1 KCNMB1 KCNQ1 KIAA0930 KIAA1549L KIF25 KIF2A KIRREL3 KLF1 KLHL7 KNDC1 KRT85 KSR1 KTI12 KXD1 LDB2 LHFPL1 LHFPL7 LONP1 LPP LRIT1 LRRC18 LRRC56 LRRC66 LRTOMT LSP1 LTBP1 LYPD6B MAGI2 MAML3 MAMLD1 MAN2B1 MAP3K11 MAP4K4 MAP7D2 MARF1 MARK2 MDGA1 MED11 MEF2C MEGF6 MEST METAP1D METTL26 MFHAS1 MICOS10 MICU1 MIER2 MINK1 MLH3 MMD2 MPP2 MPZL1 MRAP MSRB3 MST1R MTMR10 MTMR12 MTMR8 MTNR1A MTUS1 MUSK MYH9 MYO10 MYO1A MYO3A NADSYN1 NANP NAV2 NBEA NCAM1 NCK2 NCKAP5 NCOA2 NCS1 NDUFS6 NEDD4 NEK4 NELFE NELL1 NEMP1 NETO2 NGF NINJ2 NIPSNAP3B NKAP NKX2-4 NOTCH3 NOX4 NPAP1 NPAS3 NPC1 NPHP4 NPW NR1D2 NR2E1 NR6A1 NRP2 NRXN3 NSG2 NSMCE4A NUBPL NUDCD1 NUP58 NYX OBSL1 OCIAD1 OLFM3 ONECUT2 OPRK1 OSBP OSBPL6 PABPC1L PADI1 PAIP2 PAQR9 PBX2 PCBP4 PCDHB9 PCGF3 PCNX4 PDE2A PDE4A PDE4C PDE5A PDGFD PDIA5 PELI2 PHF11 PHKG1 PIK3AP1 PIK3CG PIK3R2 PIM2 PIP5K1C PKD2L2 PKP3 PLEKHG4B PLEKHG5 PLIN5 PLXDC2 PMS1 PNMA8B PODN POLR2D PPFIBP2 PPM1L PPP1R35 PPP2R2C PQBP1 PRDM16 PRDM2 PRICKLE2 PRKACA PRKAG2 PRKAR2B PRKCSH PRKCZ PRKRIP1 PRMT2IP PRPS2 PSTPIP2 PTEN PTK2B PTK7 PTPRK PTPRM PTPRN2 PTX4 PUF60 PXDN RAB15 RAD18 RALA RAPGEF3 RAPGEF5 RASSF1 RBM10 RBM47 RCBTB1 REEP6 RELN RET RFTN2 RGS22 RIPOR1 RNASE13 RNF130 RNLS ROBO1 RPGRIP1 RPH3AL RPL28 RPL39 RPS6KC1 RPTOR RRAGA RREB1 RSRC2 RUBCN RUSF1 RYR2 SACK1B SAMD4A SASH1 SASH3 SATB2 SCD5 SCIMP SCTR SCYL2 SDCCAG8 SEC16A SEC31B SEL1L SELENOO SERBP1 SERPING1 SESN1 SETBP1 SFRP4 SGPL1 SHANK2 SIN3B SLC11A1 SLC22A14 SLC25A31 SLC2A6 SLC2A7 SLC35A1 SLC38A1 SLC38A2 SLC39A8 SLC43A2 SLC5A1 SLC6A12 SLC6A9 SLC7A11 SLC7A14 SLCO2A1 SLCO2B1 SLIT2 SMAD7 SMOC2 SNAP47 SNX10 SNX20 SORBS1 SORBS2 SOX13 SPATS2 SPOP SPSB4 SPTBN4 SQSTM1 SRCIN1 SRM SRPK2 SSH3 ST3GAL3 STARD4 STIM2 STK32B STX3 SULT4A1 SWAP70 SYT12 SYT14 TACR1 TAF5 TBCD TBL1XR1 TBL3 TC2N TCEA2 TCF19 TCL1A TENM2 TERF2 TFAP2E TG TGFBR1 TIMELESS TLK1 TM9SF2 TMC1 TMCO4 TMCO6 TMEM108 TMEM132B TMEM192 TMEM248 TMEM50A TMOD1 TMPRSS6 TNS3 TOX2 TP63 TP73 TRAM2 TRDN TRIM26 TRIM27 TRIM46 TRIP12 TSHZ2 TSPYL5 TTC38 TTC39B TTC7B TTLL10 TULP3 UBE2E2 UBE3B UBTF UFC1 ULK1 UNC13A UNK UQCRC2 UTP14A UVRAG VGLL4 VIL1 VMA12 VMO1 VPS35L VPS52 VSIG1 WDFY4 WDR45 WDR7 WHRN WNT5B WRNIP1 WT1 XBP1 YEATS2 YTHDC2 YWHAB ZBTB20 ZCCHC12 ZCCHC7 ZDHHC18 ZFHX3 ZNF106 ZNF224 ZNF257 ZNF485 ZNF549 ZNF865 ZPBP2
Column: ALZ-20-6722-s002.xlsx-Sup_T1-Unnamed_16

Genes (654): AAK1 AAMDC ABRACL ACACA ACADL ACOT7 ACSL5 ACTMAP ADAM18 ADAM19 ADAM22 ADAMTS7 ADAP1 ADCY9 ADD2 ADGRB3 ADGRF1 ADM AGPAT4 AHCYL2 AHRR AKR1D1 ALDH3B1 ANKFY1 ANKRD10 ANKRD11 ANKRD39 ANKRD40 ANKS1A AOAH AP1G1 AP2A2 APOA1 APOBEC3A_B APOBEC3G APP ARAP1 ARHGAP15 ARHGAP21 ARHGAP22 ARHGAP27 ARHGEF10L ARHGEF3 ARID1B ARIH2 ARK2N ARL4A ARMC9 ARPC4-TTLL3 ASIC1 ASIC2 ATF3 ATF6 ATG10 ATMIN ATP2A3 ATP2C2 ATP6V1H ATP9A ATR ATRIP ATXN10 ATXN7L3 AUTS2 AVP B4GALT1 BAIAP2 BARX1 BAZ2B BBC3 BCAR3 BCAS2 BET1L BICRA BMERB1 BRF1 BRSK2 C5orf46 C6orf132 CA13 CA4 CABLES1 CACHD1 CACNA2D3 CALB1 CALD1 CAMKMT CAP2 CARD11 CASP10 CASZ1 CATSPERD CBX4 CCDC69 CCDC88C CCL24 CCNJL CCSER1 CCSER2 CD1C CD53 CDH4 CDHR2 CDYL CDYL2 CELSR2 CEND1 CEP15 CEP72 CEP85L CERKL CFAP74 CHD5 CHEK1 CHID1 CHLSN CHRNB1 CHST11 CHST8 CIC CLCF1 CLDN1 CLDN9 CLIP1 CMC2 COBL COL18A1 COL22A1 COL4A2 COPZ1 COX8A CPPED1 CREB3L1 CSH1 CTBP2 CTNNA3 CTNNBIP1 CTNS CTPS1 CUL1 CUL2 CUX1 CXCL12 CXXC5 CYBC1 CYFIP2 CYP1A1 CYP3A7-CYP3A51P CYSTM1 CYTH3 DAGLB DAPK2 DAXX DBNDD2 DCAF5 DCDC2C DENND6B DEPDC7 DEPTOR DHX33 DHX8 DIRAS2 DLGAP1 DNAAF3 DNAH17 DNAJC14 DNTTIP1 DOHH DUS1L DYNLL1 E2F3 E2F7 ECM1 EDN3 EEIG1 EIF4ENIF1 ENAM ENPEP ENTHD1 EPC2 EPHA10 EPHB4 ERC2 ERGIC1 ERICH1 EXTL3 F5 FAM13A FAM53B FBLN1 FBXL13 FBXL19 FCHSD2 FEM1A FERMT2 FGFRL1 FILIP1L FKBP1A FKBPL FMN1 FMNL2 FNIP2 FOXI3 FOXN3 FOXP3 FSD2 FTO FUT8 FXYD6 GABARAPL1 GABRA5 GAD2 GALNT10 GALNT14 GALNT18 GALR2 GAPDH GBF1 GKN2 GLT8D1 GLYR1 GMDS GMEB2 GNL1 GORASP2 GPR63 GPR78 GPRC5B GPS1 GRIN2A GRIN2D GRK5 GUCA2B H2AC13 HACD3 HAUS3 HBD HCFC1 HCN4 HDAC4 HDAC7 HDHD3 HECW2 HELZ2 HHIPL2 HIP1R HMCN1 HNRNPH1 HOMER3 HOXA10 HSP90AA1 HSPB7 IFFO1 IFITM2 IGF2BP1 IGFLR1 IL10RB IL16 IL17RD IL1R2 INF2 ING3 INO80E INPP4A IQCB1 IQCC IRAK2 ISG20 ITCH ITGA8 ITGB4 JADE1 JAK2 JAKMIP1 JAM3 KAZN KCNC4 KCNE3 KCNJ13 KCNQ5 KCTD5 KDELR2 KDM4B KDM5B KIF26B KIF3B KIF5C KIRREL1 KIT KLHDC1 KLHL2 KLK11 KMT5A KRABD3 LAMA3 LAMC2 LAMTOR2 LBH LDLRAD4 LGI3 LGR5 LHPP LHX9 LIMA1 LIMD1 LIMS2 LIPE LMAN1L LMF1 LMLN LMTK1 LPIN1 LPP LRP5 LRP8 LRRK1 LRRN1 LRTM1 LTBP1 MAD1L1 MAFK MAN2A2 MAN2B1 MAP2K7 MAP3K13 MAP4 MAP7 MAP7D1 MCC MCF2L MCM8 MCMDC2 MCOLN1 ME3 MEGF6 MEGF9 MEP1A METRN MIDEAS MLANA MORN1 MPP4 MPPED1 MRPL4 MRTFA MSRB3 MT1X MTCL2 MTFR1L MTHFD1L MTMR3 MTNR1A MUC16 MUTYH MYO15B MYO16 MYO1D MYO1E N4BP1 NADK NCALD NCOR2 NDUFB9 NELFB NFASC NFAT5 NFATC2 NFIL3 NIPSNAP2 NMBR NMNAT2 NOG NR2C2 NR4A2 NREP NRROS NSD1 NSD2 NSMF NTN1 NTN4 NUP160 NUSAP1 NWD1 NXPH4 OBSL1 ODAD1 OGFOD3 OR6X1 ORAI1 ORAI2 OTUD4 PABPN1L PAEP PAK5 PAPSS2 PAX2 PCDHB15 PCDHB7 PCGF5 PCNT PCSK6 PDCD11 PDE10A PDE6B PDE7B PDE8A PDIA5 PEBP4 PFKFB3 PGAM1 PGAM2 PHACTR4 PHF21B PIGM PIK3CA PIM3 PIP4K2A PIP4P2 PIWIL2 PIWIL3 PKD1 PKNOX1 PLA2G4C PLA2G5 PLAAT3 PLAC8 PLD5 PLEKHN1 PLPPR1 PLVAP PLXDC2 PLXNA1 PMEPA1 POM121C POTEF PPARD PPP1CC PPP1R1C PPP1R37 PPP2R2D PPP4R4 PRDM16 PRDX2 PREX1 PRKAR1B PRKAR2B PRPF8 PRR12 PRR7 PSD3 PTPN11 PTPN18 PTPN23 PTPRN2 PTPRS PUF60 PVALB PXK RAB10 RAB15 RAB7A RAD17 RAD50 RAD52 RASA3 RASGRF2 RASSF1 RBFA RBFOX3 RBM26 RBM43 RBM5 RDH11 RDX REC8 REPS2 RERE RET RFX1 RFX8 RGMA RGS12 RIMBP2 RP1 RPH3AL RPL24 RPS3A RPS6KA1 RPS6KA5 RPTOR RUSC2 RXFP4 RYBP RYR2 SACK1A SBF1 SBNO2 SCARA5 SCARF2 SCML4 SEC61A2 SELPLG SEMA3C SEMA4B SERPINB2 SERPINE2 SFMBT2 SH2B3 SHANK2 SHISA7 SHISAL1 SIGLEC1 SIX3 SKOR1 SLC12A8 SLC19A1 SLC1A3 SLC22A15 SLC23A1 SLC25A29 SLC25A32 SLC28A2 SLC35D1 SLC36A1 SLC39A13 SLC39A14 SLC43A2 SLC4A8 SLC51A SLC67A2 SLC6A12 SLC6A17 SLC6A19 SLC9B1 SLCO1A2 SLF1 SLIT1 SMG6 SNX19 SNX29 SOBP SORBS2 SORCS2 SORCS3 SORT1 SOX5 SPACA9 SPAG6 SPATA13 SPECC1L SPIRE2 SPMIP8 SPRYD3 SSBP3 SSBP4 ST3GAL4 ST6GALNAC6 STK39 STK4 STON2 SUGCT SVEP1 SYN3 SYPL1 SYPL2 SYTL3 TACC1 TAF3 TAGLN3 TANC1 TAPBPL TBC1D22A TCF20 TEAD1 TECR TENM4 TEX9 TFAM TGFBR3 THG1L THRA TIA1 TIMM23B TMEM128 TMEM163 TMEM184A TMEM200A TMEM204 TMEM217 TMEM65 TNF TNFRSF17 TNFSF11 TOMM40L TP53I11 TP53RK TP73 TPCN2 TPPP2 TRANK1 TRAPPC9 TRIM40 TRMT61A TSC2 TSNARE1 TSPAN4 TSR1 TTC24 TTC39A TTC7B TYSND1 UBALD2 UBE2V2 UCMA UFL1 UGT1A8 URGCP USP10 USP13 USP3 USP32 VAMP1 VARS1 VIPR1 VPS37B VPS54 WDPCP WDR4 WWOX XKR9 ZBTB46 ZFP41 ZFP90 ZFPM1 ZFPM2 ZFYVE21 ZFYVE9 ZMIZ1 ZNF117 ZNF202 ZNF26 ZNF317 ZNF43 ZNF483 ZNF572 ZNF710 ZNF728 ZNF765 ZNF782 ZNF783 ZNF83 ZNHIT1 ZRANB1
Column: ALZ-20-6722-s002.xlsx-Sup_T2-Unnamed_8

Genes (618): AAK1 ABHD1 ABHD16A ABLIM1 ABLIM2 ACBD6 ACSL5 ACTL7A ADAM9 ADAMTS12 ADAMTS13 ADAMTS2 ADAMTS20 ADAMTSL2 ADAP1 ADCY4 ADCY7 ADM AFDN AGK AGO2 AGPAT4 AGXT AHDC1 AICDA AKAP13 AKNAD1 AKR1D1 ALDH3B1 ANAPC4 ANKRD1 ANKRD10 ANKRD11 ANKRD26 ANO1 AP1G2 AP2A2 APBB2 APBB3 APCDD1L APOBEC3H ARAP2 ARHGEF10 ARHGEF10L ARID1B ARID5B ARK2N ARL13B ARMC9 ARSB ASAH2 ASAP2 ASCL2 ASIC1 ATL1 ATP2A1 ATP2A3 ATP9A AUH B4GALNT4 B4GALT1 BAG5 BCAS4 BCL2 BCL2L2-PABPN1 BCL6B BEND5 BEND7 BFSP2 BICRA BLCAP BMPR1B BOC BORCS7 BRD2 C12orf43 C3orf52 C5orf24 C8B CAB39 CACNA1H CAMSAP1 CAMTA1 CASP10 CATSPERD CCDC167 CCDC57 CCDC88B CCN4 CD164 CD40LG CDC42BPB CDH12 CDH3 CDH4 CDHR4 CDR2L CDYL CELSR2 CENATAC CEND1 CERKL CFAP107 CH25H CHD3 CHLSN CHMP6 CHRNB1 CHST8 CIC CKLF CLCN5 CLIP2 CMIP CNMD CNNM2 CNTNAP4 COPS8 COQ8B CORO1A CPS1 CRAMP1 CRLF3 CRYZ CSNK1D CSNK2A2 CTNNA3 CTPS1 CTSA CTSG CTU2 CUX1 CYP11A1 CYP11B1 CYP1A1 CYP7B1 CYRIA DAPK2 DAXX DAZAP1 DCDC2C DCSTAMP DDX41 DECR2 DENND1A DENND2B DHPS DHX30 DISP1 DLG2 DLG5 DNAAF3 DNAH3 DNAI1 DNAJC14 DNM3 DNMT1 DNPEP DOCK3 DOCK9 DOK6 DRC8 DTNB DTX3L ECE1 EEIG1 EFCAB6 EIF3I ELMO1 ELP3 EML1 EMSY ENTREP1 EPB42 EPM2A EPN3 ERICH1 ESR2 EYA1 EYS FAM120B FAM174B FAM76A FARSB FASN FCHSD2 FER1L6 FERMT2 FGD6 FGF14 FKBP1A FLOT2 FMN1 FOXA2 FOXL2NB FOXN2 FOXP1 FRMD6 FRMPD4 GAB1 GABBR1 GABRB1 GABRG3 GAS2 GGT1 GMCL1 GMFB GNA12 GNG12 GNG8 GPAA1 GPAM GPR160 GPR62 GPR78 GRM3 GSN H2BC15 HAAO HAL HAS2 HAUS3 HCFC2 HDAC7 HDHD3 HECW2 HIVEP3 HNF1B HS3ST3B1 HS6ST2 HSD17B8 HSPB7 HTATIP2 HTR7 IFNGR2 IGDCC3 IKBKB IL1RAPL1 IL32 ILDR1 INAFM1 INCA1 INPP5A INTS11 IP6K3 IQCF3 IQCH IQGAP2 IQSEC2 IQUB IRF2 IRX1 ISG15 ITGAL ITGAV IZUMO3 JCAD JMJD1C KANSL1L KCNAB2 KCNIP1 KCNJ12 KCNJ13 KCNQ5 KCTD5 KDM2A KDM4B KIAA1217 KIAA2012 KIF21B KIF3B KIRREL1 KISS1R KLC2 KLHL27 KLHL32 KLK11 KRABD3 KREMEN1 KREMEN2 L3MBTL4 LAMA3 LARGE2 LATS2 LDHA LETMD1 LGR6 LHB LHX6 LIAS LIMS2 LIN7A LMF1 LMNA LMTK1 LPAR5 LPIN1 LRP4 LRP5 LRRC4C LRRC8B LSS LTBP1 LYPLA2 MACF1 MAD1L1 MADD MALSU1 MAML3 MAN2B1 MANSC1 MAP10 MAP2K1 MB21D2 MC3R MCM6 MCMDC2 MCOLN1 MCTP2 MDN1 MED12 MEIOB MFSD2A MKLN1 MKRN2 MKRN3 MLLT1 MMRN1 MNMIP1 MPPE1 MSH3 MSH6 MTCL2 MTFR1L MTMR4 MTNR1A MTX2 MXRA7 MYH14 MYLK MYO15B MYOF NALCN NBEA NCLN NDRG2 NDST1 NDUFA5 NECAB2 NEDD9 NFATC1 NFATC2 NFKBIB NKD2 NKX2-5 NLRX1 NOTUM NPM3 NR2C2 NSD2 NSD3 NSG1 NSMF NT5C NTMT1 NUAK1 ODF2L OGDHL OGFOD3 OR10G9 OR9Q1 ORAI2 PABPN1L PAIP2 PALM2AKAP2 PARVA PAX3 PCCB PDE3A PDE7B PDGFD PDGFRB PDP1 PEDS1-UBE2V1 PERP PEX5L PGAM2 PGBD5 PHF20 PHF23 PHLDB2 PIK3R5 PIWIL2 PKNOX2 PLA1A PLCXD2 PLXNA2 PMEPA1 PMPCA PNPLA7 POC1B PODNL1 POLA2 POLR1H POU4F2 PPP1R21 PPP1R42 PPP2R2B PPP4R4 PRDM16 PRKAG3 PRKCSH PRKRA PRL PRORP PROSER2 PRPF6 PRR23C PRX PSMA4 PTDSS2 PTEN PTER PTGDS PTPRN2 PTPRU PXK QSOX2 RAB10 RAB14 RAB40C RAB5B RABGAP1L RALYL RAMP3 RAPGEF2 RBM47 RBPMS2 RCN1 RELL1 RET RFX3 RFX8 RGL2 RGS9 RIN2 RIT2 RMP64 RNF145 RNF150 RNF166 RNF212 ROBO2 RORA RPAP1 RPP30 RPS7 RPTOR RSL24D1 RSPRY1 RTN4RL1 RXFP4 S100A10 SACK1A SALL4 SAP130 SCARF2 SCD5 SCHIP1 SDC4 SDK1 SEMA4B SERHL2 SH3RF2 SHISAL1 SIGIRR SKAP2 SLC12A9 SLC13A3 SLC16A9 SLC17A6 SLC25A20 SLC25A32 SLC35E3 SLC38A2 SLC4A1 SLC4A8 SLC6A12 SLC6A17 SLC6A5 SLC7A5 SLC9A9 SLCO1A2 SLIRP SMCHD1 SMOC2 SNED1 SNRPD3 SORCS2 SOX6 SOX8 SPACA4 SPATA13 SPATS2L SPG7 SPSB4 SQSTM1 SRGAP3 SSR3 ST14 ST6GALNAC1 STAU2 STK25 STK32C SYCE2 SYNE2 SYNJ2 SYPL2 TAAR1 TAF10 TAF3 TAF4 TALDO1 TANGO2 TAS1R1 TAS2R7 TBCD TECR TENM4 TFAP2C TGM3 THBS3 TIGD6 TIMM23B TINAGL1 TKTL1 TLCD5 TLL2 TM9SF3 TMEM145 TMEM14B TMEM204 TMEM217 TMEM221 TMEM51 TMEM94 TMPRSS5 TNFSF9 TNIK TNXB TOLLIP TOMM22 TP53RK TP73 TPCN1 TPK1 TRABD2A TRAF3 TRAPPC1 TRAPPC9 TRIO TRMT61B TSC22D1 TSPAN33 TSPAN4 TSPEAR TSPOAP1 TSTD2 TTLL5 TTLL9 TUBB TUBGCP2 UHRF2 UMOD USP10 USP34 USP48 USP50 UTP15 VAMP1 VAV2 VILL VIPR1 VPS54 WAC WARS2 WDR25 WDR37 WDR4 WDR5 WDR70 WNT16 WNT5B WWC1 WWOX XPA XPO7 YRDC YTHDC2 ZDHHC14 ZDHHC2 ZDHHC9 ZFAND2B ZFAND3 ZFP64 ZFPM2 ZFTRAF1 ZMAT5 ZNF107 ZNF202 ZNF3 ZNF43 ZNF507 ZNF532 ZNF667 ZNF672 ZNF75A ZNF821
Column: ALZ-20-6722-s002.xlsx-Sup_T3-Unnamed_8

Genes (642): AAMDC AARS1 ABCA13 ABCC3 ABHD18 ABI2 ABR ABRACL ABTB2 ABTB3 ACOT7 ACSL5 ACTMAP ADAMTS16 ADAMTS7 ADAMTSL2 ADAMTSL5 ADAP1 ADD2 ADISSP ADPRHL1 AGFG1 AIFM2 AIG1 AKAP6 ALK ALKBH8 AMOTL2 ANGPTL7 ANK1 ANKRD10 ANKRD11 ANKRD29 ANKS1A ANO1 ANO4 ANO7 APBA2 ARHGAP27 ARHGAP32 ARHGEF10L ARHGEF12 ARHGEF2 ARHGEF3 ARID1B ARIH2 ARL15 ARMC9 ASAH2B ASAP2 ASIC1 ASXL2 ATF6B ATL2 ATP11B ATP2A3 ATP2B2 ATP2C2 ATP6V1B2 ATP9B ATR ATRIP AXIN2 B4GALT1 BAZ1B BCAS2 BCAT1 BCO2 BCOR BCR BEND6 BET1L BID BLOC1S2 BMP6 BORCS7 BRD3 BRPF3 BRSK2 BSDC1 C1D C1orf21 C1orf216 C2CD2 C3 C5AR2 C5orf46 C6orf132 C8B C8orf33 CACNA1B CACNA1S CALB1 CALN1 CAMKMT CAP2 CASP10 CATSPERE CBX6 CCDC106 CCDC88A CCHCR1 CCND3 CCT3 CD5 CDH13 CDH23 CDH4 CDHR5 CDO1 CENPT CEP112 CFAP107 CFAP77 CHLSN CHMP6 CHRNB1 CIC CLCN5 CLDN9 CLEC16A CLEC4D CLIC5 CLYBL CMIP CMYA5 CNGB1 CNN1 CNOT2 CNOT3 COL23A1 COL4A2 COLEC11 COQ8A CORO1A CPB2 CPLANE2 CPSF1 CREB3L1 CREB3L3 CREG2 CRIM1 CRISPLD2 CRLF3 CRTAC1 CRTAM CSH1 CSK CSNK1D CTBP1 CTDP1 CTDSP1 CUX1 CUX2 CXCL12 CYP1A1 CYP2J2 CYP3A7-CYP3A51P CYP7B1 CYRIA DAGLB DAXX DCAKD DCDC2C DDB2 DDO DHX30 DHX35 DHX9 DKC1 DLG5 DNAH14 DNAH17 DNAJC14 DNAJC30 DNM3 DOCK5 DOCK7 DOCK9 DOLPP1 DYNLL1 DZIP1 EEFSEC EFS EIF2AK4 EIF3F EIF3L EIPR1 ELAC2 ELL EML5 EPB41L1 EPB41L3 EPHB1 EPS8L2 ERBB2 ERC2 ERCC1 ESR1 EXTL1 EYA2 EYS FAM184A FAM24A FAM53B FBRSL1 FBXL14 FBXO46 FGF14 FGFRL1 FNBP1 FNIP2 FOXA2 FOXC2 FOXI2 FOXI3 FOXRED1 FRMD4B FSCN1 FSD1L FSHR FUT5 FXN GABBR1 GABRA2 GALNT10 GALNT18 GALNT9 GAMT GAPDH GCAT GCDH GDA GFI1 GIP GLT1D1 GLT8D1 GLYR1 GNA13 GNAO1 GNAS GNG2 GOLGA7 GORASP2 GPATCH2 GPM6A GPR160 GPR78 GPRC5B GREM2 GRIN2A GRIN2D GRK2 GRK4 GSE1 HBD HCLS1 HCN4 HDAC7 HEPH HHIPL2 HMCN1 HNRNPD HSD17B8 HYCC1 HYOU1 IFFO1 IGDCC4 IGSF9 IL12A IL17D IMPG2 INPP4A INPP5A IQCB1 IQGAP3 ISLR ITCH ITGA2 ITGB5 ITGBL1 ITIH2 IZUMO3 JAM3 KAT6B KCNE3 KCNIP1 KCNQ1 KCNQ4 KCNQ5 KDELR2 KIAA0232 KIAA1671 KIAA2013 KIF13B KIF5C KIFC1 KIZ KLB KLF7 KLHL31 KMT2E KREMEN1 KRTAP4-7 LACC1 LAMA3 LAMTOR2 LENG9 LMAN1L LMBR1 LMF1 LMNB2 LMTK1 LMTK2 LOC728392 LPAR3 LRBA LRRN1 LRTM3 LSM5 LTB LTBP1 LYST LZIC M1AP MAD1L1 MADD MAFK MAGI1 MAP1S MAST4 MBLAC2 MBP MCF2L MCM3AP MEGF6 MEIS1 MEIS3 MFSD2A MGME1 MIB2 MICAL3 MIDEAS MITF MLH1 MMS19 MNMIP1 MORC2 MORN1 MOV10 MRPL21 MT1A MTHFSD MTMR4 MTUS2 MUTYH MXI1 MYF5 MYO18B MYO1D MYO9B MYRF NAA60 NAV3 NCMAP NCOA3 NDUFAF5 NDUFB10 NDUFB5 NDUFS7 NECAB2 NECAB3 NEK7 NFYC NHSL3 NIPSNAP3A NKAIN4 NKD2 NKX2-1 NMNAT3 NOTUM NR2F2 NUCKS1 NUDT21 NXN OBSL1 ODAD1 ONECUT1 OPA3 OR11A1 OTUB1 OXCT1 P2RX1 PACSIN1 PALM2AKAP2 PANK2 PAPPA2 PAPSS1 PARD3 PARP11 PBX1 PCNT PCYOX1 PDCD11 PDE2A PDE6D PDGFRB PGAM2 PGBD1 PHF11 PHKB PHLDB3 PIK3AP1 PKD1 PKHD1 PLAC8 PLD4 PNMA1 POLR1B POLR3D POP4 POU2F1 PPM1K PPP1CC PPP1R11 PPP4R4 PRCD PRDM16 PRKAG2 PRKAR1B PRR12 PRRT1 PRSS27 PRX PRXL2B PSD3 PSMA7 PSMB4 PTEN PTGIR PTPDC1 PTPRF PTPRN2 PTPRS PTX3 PXT1 RAB10 RAB24 RAB3GAP2 RAC1 RAD50 RAD51AP1 RAD51B RAD54L RAP1A RAPGEF2 RASGRF2 RBM20 RBM42 RBPMS REPS2 RERE RET RGS12 RGS9 RHPN2 RLIG1 RNF14 RNF4 ROBO1 RPS6KA2 RPS6KA5 RPTOR RSPH3 SACK1A SANBR SATB2 SAV1 SAXO1 SBNO2 SCAND3 SCML4 SEC16A SEC22C SEC23A SELENOM SEMA3A SEMA4B SETD4 SGCG SGSM1 SGTB SH2B3 SHMT1 SIGLEC1 SIM2 SKOR1 SLC12A8 SLC16A9 SLC18A2 SLC19A1 SLC25A18 SLC25A32 SLC25A40 SLC25A47 SLC26A11 SLC30A5 SLC36A1 SLC37A1 SLC37A3 SLC46A1 SLC4A8 SLC50A1 SLC5A5 SLC6A19 SLC6A9 SLC7A14 SLMAP SMARCA4 SMARCB1 SMPD3 SMYD3 SNAPC4 SNTG2 SOCS7 SORBS2 SORT1 SPART SPINK7 SPOCD1 SSX5 ST3GAL4 ST6GALNAC6 STK10 STK3 STK32C STRA6 STRN4 STX7 SUCLG1 SVEP1 SWAP70 SYNE2 SYPL1 TAPBP TAPBPL TBC1D1 TCF15 TCF21 TCF25 TCHH TCP10L TDRD5 TEAD1 TF TFAP2A TGFB2 THAP5 THBS4 TIMM23B TJAP1 TLCD5 TMEM106C TMEM126B TMEM150A TMEM164 TMEM200A TMEM204 TMEM51 TNF TNFRSF10A TNFSF11 TNIP2 TOLLIP TP53AIP1 TP53INP1 TP53RK TRAPPC9 TRHDE TRIM44 TRIO TRIT1 TRMT44 TSC22D1 TSC22D2 TSC22D3 TSR1 TTC24 TTC39B UBAC1 UBE2V2 ULK4 UPK1A UQCC1 USP10 USP19 USP2 UTS2R VAV3 VGLL4 VIPR1 VPS18 VPS37C VPS4B VPS54 VSIG10 VWF WDPCP WDR83 WNT5B WSB2 WT1 WWOX XCL2 XCR1 XKR4 XPC XTBD1 ZBTB7A ZDHHC9 ZFP36L2 ZFPM1 ZFPM2 ZMYND19 ZNF107 ZNF117 ZNF18 ZNF202 ZNF316 ZNF317 ZNF451 ZNF569 ZNF583 ZNF598 ZNF669 ZNF7 ZNF710 ZNF782 ZNF783 ZNRF1 ZSCAN12 ZSCAN22
Column: ALZ-20-6722-s002.xlsx-Sup_T4-Unnamed_8

Genes (625): AAGAB ABLIM2 ABR ACACA ACSL5 ACTL7A ACTR3B ADAM33 ADAMTS2 ADAMTS9 ADCK5 ADCY7 ADD2 ADGRG1 ADHFE1 ADRA1A AGFG2 AGO2 AGXT AKAP13 AKAP8 AKAP8L ALDH5A1 ALK ANKRD10 ANKRD11 ANKRD40 ANKS1B ANO1 ANXA13 AOPEP AP1B1 AP2A1 AP2A2 APBB2 APC APOC1 ARF1 ARHGAP21 ARHGAP27 ARHGAP28 ARHGAP31 ARHGEF10 ARHGEF12 ARHGEF4 ARHGEF7 ARID5B ARIH2 ARMC3 ARMC9 ASB14 ASIC1 ASIC2 ASIC4 ATG12 ATP10B ATP2A1 ATP2A3 ATP2B2 ATP6V0D1 ATP8B1 ATP9B ATXN10 AUTS2 B4GALNT3 BAAT BACE1 BAG6 BCAS2 BCAS4 BCAT1 BCL6B BDH1 BEND5 BID BMP2 BORCS7 BRPF3 BRSK2 BTN1A1 C10orf67 C2 C2orf76 C8orf34 CACNA1B CACNA1D CACNB4 CACNG2 CADM1 CALB1 CALCR CAMK2B CAMKK1 CAMKK2 CAMKMT CAMTA1 CARMIL1 CASZ1 CBFA2T3 CCDC124 CCDC83 CCL24 CCN4 CCNH CCT3 CCT8 CD163 CD58 CDH13 CDKAL1 CELSR1 CEMIP CEP112 CEP350 CERKL CFAP45 CFAP65 CHAMP1 CHCHD10 CHD5 CHODL CHRNB1 CIZ1 CLDN3 CLDN6 CLIC6 CLPB CLPP CLYBL CNNM1 CNPY1 COA1 COIL COL11A1 COL22A1 COL4A2 COL4A5 COL6A5 COLEC11 COX19 CPLANE2 CPPED1 CPQ CPSF1 CPT2 CRABP2 CRACR2A CREB3L3 CRISPLD2 CSMD1 CSNK1E CSNK2A2 CTPS1 CTSA CTTN CTXN3 CUX1 CYP11A1 CYP1A1 CYP3A7-CYP3A51P CYP4F3 CYP4F8 CYP4X1 DAO DCANP1 DCBLD1 DCDC2C DDX23 DENND3 DFFB DGKB DHX35 DLG3 DNAH17 DNAJC11 DOCK7 DPP10 DPP9 DROSHA DSCAM DTHD1 DTNB DYNC1I1 DYSF EBF3 ECE1 EFS EIF3A EIF3L EIF4E1B EIF4G3 EIPR1 ELMO1 EMC7 EML5 ENOX1 ENOX2 EPHB2 EXOC4 FAM110B FAM167B FAM168B FAM20B FAM53B FASTK FBL FBXL14 FBXO38 FBXO46 FCHSD2 FDXR FER1L5 FFAR4 FHL2 FHOD3 FKBP1A FKBP2 FNIP2 FOXI3 FOXL2NB FOXP1 FOXRED1 FRMD4A FRMD4B FRY FSTL1 FXN FYB2 FZD10 GABBR2 GALE GALNT9 GAPDH GAS7 GCK GFI1 GFRA1 GHITM GLRA3 GLT8D1 GLUL GNG12 GPATCH2 GPD1L GPR160 GPR26 GPR78 GPSM1 GREB1 GRIN2A GRM8 GSC GTF2F2 GTSF1 HACE1 HGD HTR4 HYLS1 IGF1 IGFBPL1 IGSF9 IL19 IL1R1 IL23R INPP4A INPP5A INPP5E ITGAX ITIH5 ITPKB IVD IZUMO3 JAM3 JMY KANK4 KAT5 KCNA2 KCNH7 KCNJ11 KCNJ14 KCTD1 KIAA0232 KIAA0825 KIF26B KIF2A KIF9 KLF15 KLHL29 KMT2E KNDC1 LAMTOR2 LATS1 LCN15 LENG1 LETMD1 LHFPL6 LHX9 LIMS2 LLGL1 LMF1 LMTK2 LPAR5 LPP LRATD1 LRBA LRP10 LRP5 LRRC4B LRRC4C LSAMP LSM14A LSR LTB LTBP1 MAD1L1 MAGI1 MAML3 MAN2B2 MAP3K5 MAPK8 MAPK8IP2 MARVELD3 MAST2 MBLAC2 MDFIC MEGF6 MET MGLL MICAL2 MITF MLC1 MLH1 MMP11 MNMIP1 MOG MORN1 MOV10 MPC1 MPIG6B MPP7 MPPED1 MREG MRPL16 MST1 MTCL1 MTHFD1L MTURN MVB12B MXRA7 MYC MYH15 MYO10 MYOF MYT1 NDUFB5 NEK7 NEU1 NFASC NFATC1 NFATC2 NGEF NHLRC2 NIBAN1 NKAIN4 NKD2 NME2 NMNAT1 NOSTRIN NPFFR2 NR4A2 NRBP2 NSD2 NSL1 NUAK1 NUB1 NUDT13 OBSL1 OC90 OLFM1 OR10G9 OSBPL11 PACSIN2 PANK2 PARP10 PAX3 PCCA PCCB PCGF5 PCID2 PDCD11 PDE2A PELP1 PEMT PENK PES1 PGAM2 PGBD5 PGM1 PGM3 PHLPP2 PIWIL3 PKNOX2 PLA2G4C PLAC8 PLAT PLPP4 PLXNA2 PMEPA1 PON2 PON3 POU2F2 PPARGC1A PPFIBP2 PPM1F PPP2R2C PPP4R4 PRCD PRDM15 PRDM16 PRELID3A PRKCSH PRKCZ PRKG1 PRL PROCA1 PRPSAP2 PRR5L PRRT1 PSMA5 PSMB4 PSMB5 PTGES2 PTGR3 PTPRN2 PTPRU PVALB PXDN RAB10 RAB11FIP2 RAD21L1 RAD54L RAP1GAP2 RAP2C RARG RASA3 RB1 REDIC1 REXO1 RGS12 RGS9 RIC3 RIMBP2 RNF152 ROBO1 RORA RPAP1 RPS24 RPS6KC1 RPS7 RPTOR RTN4RL1 S100A10 SACK1A SACK1D SAMSN1 SAV1 SCARF2 SCD5 SCIN SDC3 SDK1 SEC14L5 SEMA4A SEMA4B SERPINE2 SERPINE3 SFRP5 SFTA2 SFXN5 SH3GLB1 SH3PXD2A SIGLEC1 SLC12A8 SLC22A11 SLC25A11 SLC25A27 SLC35D3 SLC37A1 SLC39A13 SLC44A4 SLC5A11 SLC5A5 SLC6A16 SLC6A9 SMIM19 SMIM35 SMPD3 SNAPC4 SNCA SPACA4 SPAG6 SPAG9 SPATA13 SPATS2 SPRYD3 SRCIN1 SRGN SRL SRPK2 SSBP3 ST6GALNAC2 ST7 STAB1 STARD13 STK10 STK39 STON2 STRA8 STT3A STUM SUN1 SUN2 SUPT16H SVEP1 SYK SYNE2 SYNPR SYPL2 TAFA3 TALDO1 TAS1R1 TBATA TBC1D14 TBC1D24 TBCD TBL3 TBX4 TCTN3 TEN1 TERT TGFB1 THAP10 THAP5 THBD TIA1 TIGD6 TJAP1 TLCD5 TM4SF4 TMA16 TMCO1 TMEM132C TMEM150C TMEM161A TMEM170B TMEM204 TMEM250 TMIGD3 TMPRSS13 TNF TNFRSF10A TNIP3 TNXB TOLLIP TOMM22 TPCN2 TPM4 TPRA1 TRA2A TRAF3 TRAF3IP2 TRAPPC2L TRIM71 TRIO TSC22D1 TSPYL6 TTBK1 TTC28 TTLL10 TTN TYSND1 UBE2L6 UBE3B UCK2 UMOD UNG URGCP USH1C USP10 USP42 USP50 UTS2R VARS1 VAX2 VIM VIPR1 VPS54 VRK2 WDR4 WDR59 WDR7 WDR81 WFIKKN2 WSB2 WWC1 XPA YWHAG ZBTB22 ZBTB7A ZDBF2 ZDHHC14 ZDHHC9 ZFP36L2 ZGLP1 ZHX2 ZIM2 ZMAT1 ZMAT4 ZNF202 ZNF317 ZNF354B ZNF507 ZNF710 ZNF711 ZXDA
Column: ALZ-20-6722-s002.xlsx-Sup_T5-Unnamed_8

Genes (5): C3 CMYA5 S100A13 SPATS2 ZBTB22
Column: ALZ-20-6722-s002.xlsx-Sup_T6-Unnamed_1

Genes (607): AARD ABCG1 ABCG2 ABL1 ABLIM3 ACOT11 ACOT13 ACOXL ACSS2 ADARB2 ADCK2 ADCY1 ADGRB1 ADHFE1 AGBL4 AGBL5 AK7 AKAP19 AKAP8L AKT2 ALDH7A1 ALPK1 AMBRA1 AMER1 AMOT AMOTL1 ANGPTL6 ANO7 APOA4 APOM ARAP2 ARHGAP25 ARHGAP26 ARHGEF10 ARHGEF6 ARID4B ARK2N ARPC2 ARX AS3MT ASB2 ASPH ASS1 ATG13 ATP1A3 ATP2A3 B4GALT5 BABAM2 BANP BBOX1 BCAS3 BCDIN3D BCL2L2-PABPN1 BCL7A BIN3 BLNK BMP8B BRSK2 BTBD16 C1QTNF7 C5AR1 CACNA1C CACNG1 CALB1 CALD1 CAMK1D CAPN3 CBFA2T2 CBX2 CBX6 CCDC88B CCDC91 CCNYL1 CD99L2 CDC42BPA CDC45 CDH5 CDHR5 CDK15 CDK8 CDKN1C CDR2L CELF2 CELF6 CERS6 CFAP100 CFAP221 CFLAR CHCHD6 CHN1 CHRNA2 CHST12 CHST5 CHSY1 CLASP1 CLDN10 CLDN16 CLHC1 CLN6 CLPTM1L CMIP CMSS1 CMTM8 CNNM2 CNOT8 CNTNAP4 COL23A1 COL4A1 COPS7B CORO7-PAM16 CPNE7 CPNE8 CREB5 CSMD1 CSNK2A1 CST8 CTF1 CTPS1 CUX1 CUX2 CXCL5 CYFIP1 CYLD CYRIB CYSLTR2 DAB1 DARS2 DAW1 DAXX DCTPP1 DFFA DHRS7B DLG2 DLGAP1 DLGAP2 DMBT1 DMRTA2 DNAH12 DNAH3 DNAJB13 DNHD1 DOCK7 DPF3 DTL DVL2 DYTN E2F3 EBF3 ECE1 EDAR EFNB1 EGFLAM EIF2AK1 EIF3A ELK4 EML6 ENTREP3 EOLA1 EPHA7 EPHX1 ERBB2 ERICH3 ESPNL ETNK1 ETV6 EVI2A EXOC3 FAF2 FAM120AOS FAM168A FAM168B FAM221A FAM24A FANCF FERMT2 FHIT FHOD3 FIGN FKBP4 FMNL1 FNDC3B FOS FOXA2 FOXN3 FRAS1 FRMD4A FRMD4B FRRS1L FSTL1 FSTL4 FTHL17 FUT6 G0S2 GAA GABRA5 GALNT7 GALNT9 GALNTL6 GAREM1 GAS2 GGA2 GGACT GHR GJA1 GJA3 GJA8 GK GMCL1 GNAO1 GNAQ GOLGA4 GOLM1 GPD2 GPHB5 GPR61 GREB1 GRID1 GRIK4 GRK4 GRTP1 GSTA5 GTF2IRD1 GYG1 H1-0 HAS3 HDAC9 HHIPL1 HIBCH HIVEP3 HLA-B HMGA2 HOXA2 HOXB2 HOXC13 HRC HRH3 HSF4 HYDIN ICAM1 IFFO1 IFITM1 IGF2R IL13RA1 IL17RC IL17RE INPP5A INTS1 ISG15 ITGAE ITPK1 JADE3 JAKMIP3 JAZF1 JPH3 KAZN KBTBD12 KCNAB1 KCNC4 KCNG2 KDSR KIAA0586 KIF3B KLF8 KLHDC7A KRTAP24-1 LAMA3 LDLRAD4 LEKR1 LELP1 LGR6 LHX1 LIMK1 LPCAT1 LPIN1 LRRTM3 LY6G5C LY6G6C LYLDT1 LYRM4 M6PR MAGI1 MALRD1 MAP3K8 MAPK8IP3 MAST3 MBOAT7 MCF2L MCL1 MEIS1 MEIS2 METTL15 MGAT5 MGME1 MICAL3 MINDY1 MLLT3 MMP16 MMP27 MOG MPC1 MRC2 MRTFA MSANTD3 MSH5 MTA3 MTF2 MTFR1 MTHFD1L MTHFD2L MTMR7 MTNR1A MTSS2 MUC4 MX2 MYH11 MYO1B MYO1H MYRFL MYRIP NAALADL2 NAT2 NCAM1 NCAPD2 NDUFAF4 NDUFB10 NDUFC2 NDUFV2 NECAP2 NECTIN3 NEK7 NFATC1 NFIB NID1 NIN NKD2 NKX3-1 NLGN4X NOL4 NOS1AP NOVA2 NPLOC4 NR2E1 NRXN2 NSG2 NT5C3A NTM NUP58 ODC1 OPA3 OR14A16 OTOF OTX1 PAG1 PALMD PARP11 PBK PCK1 PCLO PDE4B PDE7B PDHA2 PDZD7 PDZD8 PELI1 PEMT PFKFB3 PGAP2 PHF12 PHKG1 PHYH PHYHIP PICALM PIGY PIK3R5 PIM1 PKIG PLA2G4D PLCD1 PLCE1 PLEKHG1 PLEKHS1 PLIN5 PLK4 PLXNC1 PMVK PNLIP PNPLA6 PNPLA7 PNRC2 POC1B POFUT2 POFUT4 POLD2 POLR1H POU4F3 PPAN-P2RY11 PPARD PPP1R37 PPP2R5D PPP4R3B PRAG1 PRDM16 PRKAG2 PRKCD PRKCE PRKDC PRMT7 PRPF38B PSKH1 PSMG1 PTGFRN PTP4A1 PTPN18 PTPN9 PTPRN2 PTX4 PXDNL PXN QSER1 RAB5B RAD51D RAD54L2 RAE1 RALA RARS1 RASAL2 RBM17 RBM45 RBPJL RBPMS2 RD3L RETREG1 RGS4 RHBDL3 RHOH RIBC1 RIN3 RIPOR2 RIPOR3 RNASET2 RNF14 RNF182 RNF19A ROBO4 RPP14 RREB1 RRM2 RSRC1 RTL1 RTN4 RTP5 RUNX1 RYR3 SACK1B SAGE1 SART1 SART3 SAV1 SCAMP3 SCEL SCPEP1 SCTR SDC2 SDCBP SEC16A SEC31A SEPHS2 SEPSECS SERP1 SERPINB2 SETD7 SFTPC SGK2 SGMS2 SH3RF3 SHH SIRT2 SKA2 SKIDA1 SLC15A4 SLC23A2 SLC24A2 SLC25A19 SLC30A9 SLC35A2 SLC35D4 SLC39A14 SLC46A3 SLC5A10 SLCO2B1 SLFN12 SLX4IP SMARCA4 SMARCAL1 SMC4 SMG6 SNAP91 SND1 SNRNP35 SNX12 SNX30 SORBS2 SORCS2 SPAG16 SPAG17 SPATA18 SPATA31F1 SPSB4 SRPRB SRSF3 ST6GAL2 ST7 STARD8 STIM1 STRA6 STX19 STXBP6 SULT1A2 SYCE2 SYNE1 SYNPO SYT15 SYT3 TBC1D14 TBC1D22A TCF12 THAP1 THBS2 TIMP2 TLCD4 TLN2 TM9SF3 TMC2 TMED10 TMEM131 TMEM163 TMEM171 TMEM231 TMEM53 TMEM67 TMEM68 TMPRSS4 TNFSF13 TNIK TNKS TNRC18 TNXB TOP1MT TOR3A TPCN1 TRAPPC10 TRARG1 TRIM17 TRIM36 TRPV1 TRPV6 TSBP1 TSSC4 TTC34 TTC7B TTN TTPA TUBGCP2 TYSND1 UGT1A8 ULBP2 UNC13B UNKL URGCP USP18 USP32 UVRAG VAPB VAV1 VENTX VGLL4 VILL VKORC1L1 VPS54 VWA2 WDR20 WIZ WNT2B WNT5A XRCC5 YTHDC1 YWHAG YWHAH ZBTB20 ZC3H12A ZFPM1 ZFYVE21 ZIC4 ZMAT1 ZMAT4 ZMAT5 ZNF23 ZNF280C ZNF32 ZNF587 ZNF610 ZNF624 ZNF704 ZNF783 ZNF83 ZNF879 ZNRF1
Column: ALZ-20-6722-s002.xlsx-Sup_T7-Unnamed_8

Paper: PMC11485320 (part 1 of 3)
